Paper: PMC7346591
Gene lists read by software from the paper's tables and supplementary files (Rummagene). Names were converted to human gene symbols, whatever the organism studied; row order is not kept.

Column: mmr-22-02-0828.nxml--Unnamed_0
Caption: mutation had a worse outcome (Fig. 6E). Univariate and multivariate analyses (Tables VI and **VII**)  Univariate analysis and multivariate analysis of amplified genes in gastric cancer for overall survivalVariableCCNE1Normal vs. abnormalMYCCDK6EGFRKRAS
Genes (5): MYC CCNE1 EGFR CDK6 KRAS
